Paper: PMC8055461
Source: Rummagene, which extracts columns of genes from supplementary tables. Genes are given as human symbols even where the study used another organism, and not in the table's order.

Column: asj-2019-0334.nxml--Vertebrae_level; asj-2019-0334.nxml--Vertebrae
Caption: with different types of kyphosis, the PA maintains a constant relation with the ILL (**Table 3**)  Correlation between Interlaminar line–pedicle axis and the overall thoracic kyphosis angle in various vertebraeD1D2D3D4D5D6D7D8D9D10D11
Genes (6): CENPX ACKR2 MAB21L3 DIO2 DIO3 UBA7
